Source: Rummagene, which extracts columns of genes from supplementary tables. Genes are given as human symbols even where the study used another organism, and not in the table's order.

Genes (15): ACTC1, ADIPOQ, DEPTOR, FBXO32, FLRT2, GATM, GPD1, HJV, MUSTN1, NRBF2, PPP1R3B, PVALB, SPP1, ST3GAL5, ZFAND5
Column: pone.0123336.s008.pdf-0-Unnamed_0
Caption: from two GRMDnonIS. Relative quantifications are calculated for healthy, GRMDnonIS and mock GRMD dogs (**S1 Table**)  RT-qPCR values of the 15 selected genes for healthy, non-immunosuppressed GRMD (GRMDnonIS) and GRMD dogs.(PDF)  Click here for additional data file

Genes (342): ABHD2, ACADVL, ACHE, ACSL1, ACSS1, ACTC1, ACTG1, ADHFE1, ADIPOQ, AIF1, AKAP13, ALDH5A1, AMIGO2, AMPD3, ANGPTL2, ANKRD1, ANPEP, ANXA1, APOC1, AQP4, ARHGAP36, ARHGAP42, ARL4C, ARPC1B, ASB12, ASPA, ATP2A1, AZIN1, BASP1, BCAT1, BCL2, BCL2A1, BPI, C1QA, C1R, C1S, C3, C4A, CA14, CA2, CADM1, CALHM2, CAMK1D, CASQ1, CCDC8, CD109, CD163, CD302, CD37, CD44, CD74, CD86, CD9, CD99, CDC25B, CDH11, CDH7, CDKN1A, CELA3B, CFD, CHRNA1, CHRNG, CIDEA, CKAP4, CKMT2, CLDN19, CLIC4, CLU, CMTM3, COL12A1, COL18A1, COL1A1, COL1A2, COL5A2, COL6A3, COL8A1, COQ10A, COQ9, COTL1, CPT2, CSF1R, CTSB, CTSH, CXCL12, CXCL14, CYBRD1, DAB2, DCN, DELE1, DEPTOR, DHRS4, DHRS7C, DLD, DLST, DMD, DNAAF1, DNAJA4, DPP7, DSE, DYNLRB2, ECHDC2, ECI1, ECI2, EEF1A1, EFEMP1, EFEMP2, EFHD1, EHD4, ELN, EMC9, EML1, EMP1, ENHO, EPAS1, ESRRB, ETV5, EXTL1, EZR, FABP3, FAM184B, FBLN1, FBLN2, FBN1, FBXO32, FCGBP, FCGR1A, FGF1, FGL1, FHL2, FKBP11, FLRT2, FN1, FOSL2, FTL, FUCA2, FZD2, GADD45A, GATM, GGA2, GLIPR2, GLO1, GPD1, GPD1L, GPNMB, GPSM1, GPT, GRAMD2B, GSN, GYPC, HADHA, HJV, HLF, HOMER3, HSDL2, HTRA1, IDH2, IDH3A, IFI16, IGF2R, IL1R1, ITGBL1, JAM3, KDELR3, KDR, KHDRBS3, KLF5, KLHL31, LAIR1, LAMA2, LAPTM5, LCP1, LDAF1, LDB3, LGALS3, LGALSL, LGI1, LHFPL2, LIPA, LMO1, LRP1, LRRC2, LST1, LTBP1, LUM, LYRM7, MAFF, MAN1A1, MAN2A1, MAP7D1, MARCHF3, MASP1, MBOAT2, MCL1, MEDAG, MFAP4, MGP, MGST1, MICAL1, MILR1, MLF1, MMACHC, MMP23B, MPC1, MPEG1, MT-CYB, MT-ND1, MT-ND5, MT1E, MTARC2, MTCL1, MTHFD2, MXRA8, MYH10, MYH7B, MYL4, MYL6B, MYOT, NAMPT, NCAM1, NECTIN3, NGEF, NIBAN1, NPNT, NR4A1, NRBF2, NT5E, OAT, OGDH, OPTN, OSMR, OXCT1, P2RY1, P3H2, PCK1, PDHA1, PDPN, PFKFB1, PGBD5, PGK1, PGM1, PI3, PID1, PIK3IP1, PLCL2, PLD3, PLN, PLP2, PLVAP, PLXDC2, PMAIP1, PMM1, PODN, POLR2M, POSTN, PPIF, PPL, PPP1R3B, PRG4, PRSS23, PRUNE2, PSMB9, PTGFRN, PTGR1, PTPN18, PTPRC, PTPRU, PVALB, RAB31, RAB3IL1, RARRES2, RASSF5, RBP4, RFTN1, RGL1, RGS10, RGS2, RPL22L1, RPL3, RPL36, RPS6KA1, RRAS2, RRBP1, S100A10, S100A11, S100A4, S100A6, SAT1, SBK1, SCPEP1, SDF2L1, SELENOM, SELPLG, SERPING1, SIRPA, SLC11A1, SLC25A11, SLC25A12, SLC25A3, SLC25A4, SMIM3, SMOC2, SNX30, SPP1, SRC, SRGN, ST3GAL5, ST6GALNAC2, STK17B, SUCLA2, SUCLG2, TBC1D1, TGFBI, TGFBR2, TGFBR3, THBS2, TIMP1, TIPE3, TLR2, TLR8, TMEM38A, TNNT2, TP53INP2, TRIM63, TUBA1C, TUBB6, TYROBP, UCK2, UFSP1, UGCG, VASH2, VEGFA, VIM, VSIG4, VWA5A, WDFY4, XG, YIPF7, ZBED1, ZCCHC12, ZFAND5, ZFHX3, ZFP36L1
Column: pone.0123336.s006.xlsx-20131119_DogAgilent2012_HGT_LIM-Unnamed_1
Caption: probes and 64 genes (109 probes) are identified as significantly up-regulated and down-regulated, respectively (**S1 File**)  The file summarizes the 608 probes identified as differentially expressed in this study.Several types of information such as gene name, annotation and classification are available, as well as comparisons with other human studies. Normalized and log2-transformed expression data are given for individual dog samples and averaged for healthy, GRMD and GRMDMuStem groups.(XLSX)  Click here for additional data file

Paper: PMC4425432
